Paper: PMC8505261
Source: Rummagene, which extracts columns of genes from supplementary tables. Genes are given as human symbols even where the study used another organism, and not in the table's order.

Column: 41380_2021_1061_MOESM2_ESM.xlsx-Top_Candidates_after_Steps1-3-GeneCards_Symbol; 41380_2021_1061_MOESM2_ESM.xlsx-CFE_Steps_1-4_Dep_BP_Mania-GeneCards_Symbol; 41380_2021_1061_MOESM2_ESM.xlsx-CFE_Steps_1-4_Dep_BP_Mania-all_Input; 41380_2021_1061_MOESM2_ESM.xlsx-CFE_Steps_1-4_Dep_BP_Mania-GeneCards_Symbol_1; 41380_2021_1061_MOESM2_ESM.xlsx-CFE_Steps_1-4_Dep_BP_Mania-Wizard_5-4-2018_HLN_Gene
Caption: high mood, clinical mania state, and future hospitalizations with mania (Table 3B, C, and **Supplementary Information—Pathways, Predictions and Reproducibility**)  Supplementary Information- Pathways, Predictions, and Reproducibility
Genes (23): ANK3, CALM1, CD47, DOCK10, FANCF, GLO1, GLS, GSK3B, HNRNPDL, MARCKS, NR3C1, NRG1, OGT, OLFM1, PRPS1, RPL3, SLC6A4, SMAD7, SORT1, SPECC1, TMEM106B, TMEM161B, TPH1

Column: 41380_2021_1061_MOESM2_ESM.xlsx-Clock_Genes-GeneCards_Symbol
Genes (8): CALM1, GLO1, GSK3B, NR3C1, OGT, SLC6A4, SORT1, TPH1

Column: 41380_2021_1061_MOESM2_ESM.xlsx-Clock_Genes-CircaDB
Genes (7): CALM1, GLO1, GSK3B, NR3C1, OGT, SORT1, TPH1

Column: 41380_2021_1061_MOESM2_ESM.xlsx-Clock_Genes-GENECARDS
Genes (5): GSK3B, NR3C1, OGT, SLC6A4, TPH1

Column: 41380_2021_1061_MOESM2_ESM.xlsx-Data_for_Figure_2_B-Predictor_1
Genes (6): CD47, DOCK10, NRG1, OLFM1, SLC6A4, TPH1

Column: 41380_2021_1061_MOESM2_ESM.xlsx-Data_for_Figure_2_C-Unnamed_6
Genes (5): ANK3, GSK3B, MARCKS, NRG1, RPL3

Column: 41380_2021_1061_MOESM2_ESM.xlsx-Data_Figure_2_D-Unnamed_7
Genes (7): GLS, GSK3B, MARCKS, NRG1, PRPS1, RPL3, SORT1

Column: 41380_2021_1061_MOESM2_ESM.xlsx-Reproducibility_w_Stahl_2020-Unnamed_2
Genes (15): ADCY2, ADD3, ANK3, CD47, FADS2, MRPS33, RIMS1, RPS6KA2, SHANK2, SRPK2, SSBP2, STK4, THSD7A, TRANK1, ZNF592

Column: 41380_2021_1061_MOESM2_ESM.xlsx-Reproducibility_w_Coleman_2019-Unnamed_2
Genes (186): ACADS, ACO2, ACTR1A, AGER, AIF1, AKAP5, ANAPC5, ANKRD44, AP3B1, APOM, AREL1, AS3MT, ASCC3, ASTN1, ASTN2, BAG6, BEST1, BRINP2, BTN2A1, C1orf53, C2, C4A, C6orf47, CABP1, CAMKK2, CCDC122, CCHCR1, CDSN, CKB, CNTN5, COQ10B, CRB1, CSNK2B, CYP2D6, DDAH2, DENND1A, DENND1B, DESI1, DHODH, DHRS7, DHX38, DLST, DNAJB7, DNAJC24, DRD2, DXO, DZIP3, EFNA5, EHMT2, EIF3M, ESR2, FADS1, FADS2, FANCL, FKBPL, FLOT1, GABBR1, GNL1, GPD2, GPSM3, GRM5, GTF2H4, HACE1, HDAC10, HFE, HLA-B, HLA-C, HLA-DMA, HLA-DMB, HLA-DQA1, HLA-DQB1, HLA-DRB1, HLA-E, HMGN4, HNF1A, HPR, HSPA1B, IFT57, IMMP1L, ISCA2, IST1, KLC1, L3MBTL2, LACC1, LHX9, LTB, LY6G6F, MACROD1, MCHR1, MEF2C, MEI1, MLEC, MOB4, MTHFD1, MYO18A, MYRF, NAA40, NAGA, NEU1, NFAM1, NKAPL, NR4A2, OPA1, OR12D2, OR2H1, OR2H2, OR2W1, OSBPL3, OTUB1, P2RX7, PANX2, PAPPA2, PBX2, PCNX4, PDCD11, PHF12, PHF5A, PLCL1, PLXNB2, PMM1, POLR3H, PPM1A, PPP1R10, PPP6R2, PRRT1, PRSS16, PSORS1C2, PUM3, QSER1, RAB27B, RANGAP1, RARRES1, RFTN2, RNF10, RNF34, RNF39, RNF5, RTN1, RTN3, SCAMP1, SEZ6, SF3B1, SFXN2, SIM1, SKIC2, SLC17A1, SLC30A9, SMDT1, SOX6, SPPL3, SREBF2, SUFU, SYNE2, TAF5, TAP1, TAP2, TCF4, TMEM106B, TMEM161B, TMEM33, TMEM64, TNFRSF13C, TNRC6B, TNXB, TOB2, TRIM10, TRIM31, TRIM8, TYR, USP28, VARS2, VWA7, ZBTB25, ZC3H7B, ZCCHC7, ZFHX3, ZFYVE21, ZKSCAN3, ZKSCAN8, ZMYND8, ZNF322, ZNF391, ZNF536, ZSCAN12, ZSCAN23, ZSCAN9

Column: 41380_2021_1061_MOESM2_ESM.xlsx-Reproducibility_w_Chan_2019-Unnamed_1
Genes (478): ABCA13, ABCC4, ACAD10, ACE, ACO1, ACOT11, ACOXL, ADAM11, ADAM22, ADAMTS8, ADARB1, AGAP2, AGAP4, AGBL4, AGFG1, AGPAT3, AGT, AKAP12, AKAP8L, AKTIP, ALDH1L2, ANK3, ANKRD17, ANKRD30A, ANO4, APOB, APPL2, ARHGAP18, ARHGAP26, ARHGAP39, ARHGAP5, ARHGEF10, ARHGEF4, ARHGEF7, ASCC3, ASTN2, ASXL2, ATAD1, ATF6, ATP10D, B3GALT5, B4GALT6, BABAM2, BANK1, BASP1, BBIP1, BCL2L14, BDP1, BLM, BLTP1, BMPR1A, BNC2, BRD4, BRD8, C6orf58, CABIN1, CADM2, CAMK1D, CAMTA1, CAPN8, CBL, CCDC136, CCDC178, CCND3, CDC42BPB, CDC6, CDC7, CDH4, CDH9, CDHR3, CDK12, CDK6, CEP85L, CEP95, CGNL1, CHAF1A, CHD2, CHD6, CHST11, CHST9, CLEC16A, CLIC4, CLIP2, CLN3, CNKSR3, COG3, COG5, COL13A1, COL19A1, COL22A1, COL25A1, COL5A1, CPEB3, CREBBP, CREM, CRHR1, CSMD1, CTIF, CUX1, CYP26B1, CYTH3, DAAM1, DBF4B, DCHS1, DCLRE1C, DENND2B, DESI1, DGLUCY, DHX30, DHX38, DLC1, DLG2, DOCK2, DOCK4, DPF3, DRD3, DTD1, DTL, DYSF, EBF2, EEFSEC, EFCAB13, EFCAB7, EHD1, ELMO1, EML2, ENAH, ENOSF1, ENSA, EP400, EPDR1, EPHB1, EPHX1, EPS15L1, ESR1, EXD3, EXTL3, FAF1, FAM107B, FAM13C, FAM168B, FAT3, FBLN1, FBLN5, FHIP2A, FIP1L1, FKBP5, FMNL2, FNDC3B, FNTB, FOXN3, FOXP1, FOXP2, FRMD4A, FRMD5, FSBP, FXR1, GABRB3, GABRG1, GALNT13, GAS6, GLRB, GMCL1, GMDS, GOLGA3, GPATCH2L, GPC5, GPR141, GRAMD1A, GRIA1, GRK3, GRM5, GUCY1A2, HEATR5B, HMMR, HNRNPU, HPR, HS1BP3, HSF2BP, HUS1, ICA1L, IFT38, ILF3, INPP4B, INSR, IPO11, ITGA9, ITGB3, ITPK1, JAG2, KATNAL2, KAZN, KCNA6, KCNJ3, KCNMA1, KCNQ1, KDM4B, KDM4C, KIAA1549, KIF21A, KIF2A, KPNA6, L3MBTL1, L3MBTL4, LAPTM4B, LARGE1, LDLRAD3, LGI4, LINGO2, LMO7, LPP, LRP1, LRP6, LRPAP1, LRRC4C, LTV1, LUZP1, MACC1, MAD2L1, MAGI2, MAP1S, MAPK10, MAPK9, MAPT, MARCO, MBP, MCF2L, MECR, MEGF6, MGA, MGLL, MINDY2, MON1B, MPP7, MPRIP, MSR1, MTHFD1L, MTHFSD, MYH10, MYH11, MYLK, MYO18A, MYO1G, MYO5A, MYO5B, MYO9A, MYT1L, NALF1, NAPA, NAV2, NECTIN1, NEDD4L, NEK1, NEK5, NETO2, NF2, NFIA, NFRKB, NFYC, NOL4L, NPAS2, NPEPPS, NPM1, NREP, NRROS, NSF, OLA1, OR12D2, ORC4, OSBPL10, PAM, PARL, PARVB, PCCA, PCDH15, PCDH9, PCOLCE2, PCSK5, PDE4A, PDE4D, PDGFRA, PDIA2, PDPK1, PDPR, PDZD2, PEX5L, PI4K2A, PIBF1, PIEZO2, PIGK, PIGL, PIGX, PITX2, PKD1, PKP1, PLCB1, PLCB3, PLCG2, PLCL2, PLD1, PLPPR3, PLPPR5, PLXNA4, PMEPA1, PMS2, PNO1, POLA2, PPM1H, PPP6R2, PRKAR1B, PRKCB, PRKCE, PRKN, PRPSAP2, PRX, PSD3, PSMG4, PTP4A3, PTPN18, PTPRM, PTPRN2, PTPRS, PXDN, PYGL, RAB15, RAB31, RAB40C, RAD54B, RALBP1, RAPGEF6, RASA3, RBFOX2, RBM27, RBM5, RBPMS, RERE, RFX3, RFX6, RGL3, RGS12, RGS7, RHBDL3, RHOA, RIN3, RNASEH2B, RNF213, RNF38, RNLS, ROCK2, RPS6KA2, RPS6KA5, RPTOR, RXRA, SAMD4A, SAMD5, SATB2, SEC14L1, SEC23B, SEL1L3, SEMA6D, SFT2D1, SGSM2, SH3RF3, SHANK2, SIMC1, SIPA1, SIRAL2, SLC16A10, SLC1A1, SLC1A6, SLC24A3, SLC25A16, SLC26A1, SLC2A13, SLC2A5, SLC35F3, SLC41A3, SLC8A1, SLCO2B1, SLIT3, SMAD2, SMAD3, SMARCA2, SMARCA4, SMC6, SNTG1, SNX29, SNX8, SORL1, SORT1, SP100, SPATA13, SPATA2, SPATC1, SPIRE1, SPTA1, SRGAP2, SSH2, STK24, STXBP6, SYCP2L, TAB1, TANC1, TANK, TBC1D22A, TBX1, TCF3, TCF7L2, TENM3, TGFB1, THAP4, THRB, THSD7A, TIAM2, TIMM22, TKT, TMC6, TMEM201, TMEM62, TMF1, TMOD2, TMTC4, TNK2, TNS3, TNXB, TRAF6, TRAF7, TRAPPC10, TRIM3, TRIO, TRPM2, TRPM3, TSHZ2, TTC39C, TTLL5, TTLL9, TXNDC8, TXNRD2, TYR, UBASH3B, UBR5, UBTD2, UNC13C, USH1C, UTRN, VCAN, VPS13B, VPS18, VPS41, VPS8, VSIG10, VSIR, VWCE, WDFY2, WDR74, WDR88, WRAP73, WSCD2, YME1L1, ZC3H13, ZFAND3, ZFHX3, ZFTRAF1, ZFYVE27, ZFYVE9, ZKSCAN7, ZMIZ1, ZMIZ2, ZMYND8, ZNF236, ZNF248, ZNF273, ZNF462, ZNF583, ZNF626, ZNF660, ZNF697, ZNF90

Column: 41380_2021_1061_MOESM2_ESM.xlsx-Reproducibility_w_Cook_2019-Unnamed_2
Genes (203): ABCC3, ACKR2, ACRBP, ADAR, ADIPOR1, AIF1, AK2, ANKRD13A, AQP1, ARAF, ARHGAP27, ASTN1, B3GALNT2, BAIAP2L2, BCL2L1, BRIX1, BTBD8, C19orf44, CACNA1H, CASTOR1, CCDC33, CD163L1, CDC42, CDC42EP1, CDHR1, CENPU, CLC, CLCC1, CLDN1, CMTM4, CNPY2, COPG2, CRYZL1, CSNK2A1, CTSO, CTTN, CUZD1, DGKE, DLEC1, DLST, DMTN, DTNBP1, DUSP28, EEF1D, EIF5B, ELP6, ENSA, EPM2A, EPOR, ERI2, ERMARD, ERO1B, EXOSC6, FANCI, FBXO7, FCRL1, FCRL2, FOXE1, FXR2, FZD7, GLIS3, GLRB, GLUL, GNPTG, GPR161, GRIK4, GRM2, GUCD1, HACL2, HDAC7, HGS, HIF3A, HMGA2, IGF2BP2, IRX1, ITGB3, KANSL1, KANSL2, KBTBD12, KCP, KCTD15, KDM4C, KDM4D, KHDRBS1, KLHDC3, KLHL11, KRTAP19-1, LMNTD2, LPCAT3, LRRC42, LRRC46, LYRM9, MAP2K3, MAP4K4, MARCKS, MCOLN1, MKX, MRPL20, MRPS5, MRRF, MUTYH, MYRF, NAGLU, NDUFB2, NDUFB7, NMRK1, NOL12, NOP16, NPY2R, NSA2, NTAQ1, NUDT14, NUP153, ODF2, OR1C1, PBX1, PBX4, PDZK1IP1, PGGT1B, PHF24, PIK3R6, PMP22, POLR2F, POLR2M, PPIH, PPM1A, PTGS1, R3HDM4, RFPL3, RIOX2, RNASE7, RNF10, RNF213, RPL13A, RPS10, RPS14, RPS6KA6, RPS8, SDC3, SEC14L5, SEMA6B, SERPINB6, SFI1, SGSM2, SIPA1L3, SKIC8, SLC15A2, SLC17A7, SLC22A13, SLC27A4, SLC35A2, SLC38A5, SMAD2, SMIM24, SMYD2, SNRPF, SNTG1, SNX1, SOS2, SP2, SP5, STX8, SYNJ2BP, TAF15, TERF1, TESC, TEX264, TGM2, TMEM145, TMEM198, TNIP3, TPGS2, TPRA1, TRIM31, TRIM58, TRIM59, TRIO, TRMT1, TSC22D1, TTLL2, TUBB1, UBN2, UBXN1, UBXN11, UBXN7, UGT2B17, UPP1, VPS25, VTN, VWA3B, WBP11, WWP2, YBX3, ZC3H4, ZCCHC17, ZNF140, ZNF280C, ZNF32, ZNF41, ZNF485, ZNF583, ZNF688, ZNF740

Column: 41380_2021_1061_MOESM2_ESM.xlsx-Reproducibilit_w_Howard_2019-Unnamed_2
Genes (126): ACVR1B, ANKHD1-EIF4EBP3, AP3B1, AREL1, ASCC3, ASTN2, ATP1A3, BAD, BTN2A1, CABP1, CACNA1E, CAMKK2, CCS, CDH9, CELF4, CHD6, CKB, CNTN5, CRB1, CSMD1, CTNND1, CTTNBP2, DENND1A, DENND1B, DLST, DRD2, EPHB2, ERBB4, ESR2, ESRRG, ETFDH, EXT1, FADS1, FADS2, FAM120A, FAM120AOS, FANCL, GINM1, GPC5, GRIK5, GRM5, HLA-B, HLA-DQA1, HLA-DQB1, HMGN4, HS6ST3, HTT, IHO1, INPP4B, ITPR3, KIAA1143, KLC1, KMT2A, LTBP3, MANEA, MAP9, MARCHF10, MED19, MEF2C, METTL9, MIER1, MOB4, MR1, MYRF, NKAPL, NRDC, NRG1, PCDH9, PCDHA5, PCNP, PLA2R1, PLCG1, PLCL1, PRR16, PRSS16, PSEN2, PSORS1C2, PTPRS, RAB27B, RABEPK, RANGAP1, RBMS3, RERE, RFTN2, RHOA, RTN1, SAMD5, SCAI, SELENOH, SEMA6D, SF3B1, SGIP1, SIM1, SLC30A9, SLC4A9, SORBS3, SOX6, SPPL3, SPRY2, STAU1, TAL1, TAOK3, TCAIM, TCF4, TMEM106B, TMEM161B, TMEM42, TYR, UBE2M, VPS41, ZC3H7B, ZCCHC7, ZDHHC21, ZDHHC5, ZFHX4, ZKSCAN3, ZKSCAN7, ZKSCAN8, ZNF322, ZNF445, ZNF536, ZNF638, ZNF660, ZSCAN12, ZSCAN26, ZSCAN9

Column: 41380_2021_1061_MOESM2_ESM.xlsx-Reproducibility_w_Levey_2020-Unnamed_4
Genes (76): ACVR1B, ACVRL1, APEH, ARAP2, AREL1, ASCC3, BTN2A1, CDC42BPB, CELF4, CENPL, CKB, CLOCK, CLP1, CRB1, CTTNBP2, DENND1B, DRD2, EPRS1, ESR2, FADS1, FADS2, FAM120A, FAM120AOS, GPX1, HNF1A, ITPR3, KIAA1143, KLC1, KLF7, L3MBTL2, MYO18A, MYRF, NLGN1, PCDHA5, PHF12, PPIB, PRKN, PRSS16, PTCH1, PTGDR, RAB27B, RASGRP1, RERE, RHOA, SCRN3, SELENOH, SEZ6, SF3B1, SORBS3, SPPL3, STAU1, STK24, SYNE2, TAL1, TCAIM, TMEM106B, TMEM161B, TMEM42, TP53I11, TRIM8, UQCC5, USP15, USP19, USP4, VRK2, WDR55, ZC3H7B, ZDHHC5, ZKSCAN7, ZKSCAN8, ZNF445, ZNF502, ZNF660, ZNFX1, ZSCAN12, ZSCAN9
